Paper: PMC11278922
Source: Rummagene, which extracts columns of genes from supplementary tables. Genes are given as human symbols even where the study used another organism, and not in the table's order.

Column: molecules-29-03268.nxml-Table_4-Group_1
Genes (11): ACKR2, C3, C4A, C5, C6, C7, C9, CENPX, DIO2, MAB21L3, UBA7
